Paper: PMC3598775 (part 1 of 2)
Source: Rummagene, which extracts columns of genes from supplementary tables. Genes are given as human symbols even where the study used another organism, and not in the table's order.

Column: 1471-2164-14-102-S3.xlsx-S_Table_4-Unnamed_1
Caption: with DFS (Cox PH p-value < 0.01). We then used the GeneSetDB web tool [**3**]  Additional file 3: Table S1Functional annotation enrichment in biclusters associated with low risk of relapse and in biclusters associated with high risk of relapse. Table S2. Differentially expressed genes between Bicluster 7 and Bicluster 21. Genes are ranked in ascending order of p-values reported from two-sample t-test, and the related statistics scores of each gene, including t-scores, p-values, False Discovery Rate (FDR), q-values and Benjamini-Hochberg (BH) adjusted FDR are summarized. Table S3. Enrichment analysis of differentially expressed genes between Bicluster 7 and Bicluster 21 determined by GeneSetDB at the significance level < 0.001. Table S4. Gene Classifiers determined by PAM – the maximum number of probe sets which can accurately characterise Bicluster 7 and Bicluster 21. The highlighted genes overlap with the OncotypeDx commercial gene list. Table S5. Multivariate analyses of prognostic importance of biclusters in comparison to conventional clinical factors, molecular tumour subtypes, and genetic grade. Significance of biclustered classification for prognosis was compared to chance by randomly assigned tumours into 44 arbitrary groups and estimating the association between membership of these arbitrary groups and DFS. Univariate Cox PH analysis revealed no statistically significant association between arbitrary group membership and survival outcome. Significance is indicated in the ranges: 0 ≤ 0.001 ‘***’; 0.001 ≤ 0.01 ‘**’; 0.01 ≤ 0.05 ‘*’; 0.05 ≤ 0.1 ‘.’; 0.1 ≤ 1 ‘-’. Table S6. Summary of clinical information of 437 non-adjuvant treated patients  Click here for file
Genes (46): IDH2 AGTR1 SERPINA3 DBNDD2 CA12 DNAJC12 RETREG1 SDC1 SIAH2 CYP2B6 KRT7 DCPH1 GATA3 ARL3 SYBU GRIA2 QDPR ARNT2 IGF1R CLCA2 S100A9 SLC39A6 SCUBE2 KCNK1 RBBP8 ESR1 HPN TFF3 BMPR1B NPY1R S100A8 IL6ST BCL2 G6PD MYB S100A7 COX6C TMSB10 MPHOSPH6 INAVA TBC1D9 TFF1 PCSK6 NAT1 MRPS30 TFAP2B

Column: 1471-2164-14-102-S4.xlsx-Sheet1-Unnamed_1
Caption: which were able to accurately characterise survival outcome differences between the biclusters (Additional file **4**)  Additional file 4Summarises probe sets which were able to accurately characterise survival outcome differences between the biclusters  Click here for file
Genes (64): ARID5B IGF1 ATP6V0B SIGLEC15 MKNK2 UTP18 ZBTB20 MTA1 GNG12 NME1 TPR NFIB MYH11 SFRP1 BHLHE41 BRD4 PTN COX17 SORD POLR3K GINS2 C8orf33 ELN KRT7 POLR2K BIRC5 AGRN COX6A1 ATP1B1 TMC5 COL5A2 PALLD PILRB ZNF395 TRIO PDGFRA PSMD8 MUC1 MRPL13 PROM1 HOXC6 MRPS28 SOX9 ZFP36L1 KRT14 TCF7L2 C4B PGK1 ARHGAP29 UBE2S NKTR ATP6V1H ZFP36L2 ZBTB18 C4A LTF VTCN1 TFAP2B DICER1 MYLK TXNIP MRPS7 CILP TRIM29

Column: 1471-2164-14-102-S4.xlsx-Sheet1-Unnamed_5
Genes (33): SUB1 TBC1D10B ELN COL6A1 NME4 MYH9 IGFBP4 BCAM AGRN PTPRO ZYX SPTAN1 MYL9 COL6A2 PDLIM7 EVL TAGLN ATN1 MAZ TGFB1 SCGB1D2 ALDH3B2 PCDHGA1 PCDHGC3 ACTN1 SCGB2A2 PPP4C TRIM28 HCFC1R1 COL1A1 PRKCSH MXRA8 FLNA

Column: 1471-2164-14-102-S4.xlsx-Sheet1-Unnamed_9
Genes (111): SAA2 GNG11 PALMD CCL8 PEG10 GIMAP6 VAMP5 ITGB1BP1 NME4 AOC3 SRGN PTPRC GIMAP4 CLEC2B PRR29 WIPF1 IRX5 TUBB6 EMP3 VSIG4 CFHR1 TGFBI PTGIS CCL19 SYNE3 ENPP2 USP21 RNASE1 CD93 C1S ANXA1 DEPP1 GMFG CCL2 CD163 AIF1 VCAM1 ERBB2 CD52 CHRDL1 CTSC GPX3 CSRP2 ERBB4 ACKR1 SREBF1 EPS8 MRC1 IL1R1 RGS2 RASSF2 AKR1C1 PTGER4 S100A4 LAMA4 PLXNB1 DSP EMP1 CLEC3B MYB SRPX RGCC LGMN CD14 MTA1 NUMA1 TJP3 CD36 RAB25 ACKR3 CCL3 CAV2 ESR1 AKR1C2 ADIPOQ VWF FYN AQP1 DPT CAVIN1 PRSS8 AP1S2 MDFIC GATA3 FABP5 ADGRF5 ADGRL4 ANGPTL2 NRN1 ADM FERMT2 MMD CFH NNMT ANXA5 PECAM1 C1QA AKR1C3 S100A10 MAP1B LAP3 CAV1 LY96 IFI16 FABP4 TGFBR2 MCAM HSD17B11 CELF2 TACC1 PLIN2

Column: 1471-2164-14-102-S4.xlsx-Sheet1-Unnamed_13
Genes (289): LTB LYZ PSMB9 APOL6 CD14 CCL5 BIRC5 IL7R MYB LYN HLA-DPA1 KDM4B GZMA MRPL15 LCP2 TPBG CASP1 IFI30 RBM47 CDC50B TNFAIP8 SPTAN1 CELSR1 SLC7A7 LAMB2 SLC7A8 MTHFD2 TYROBP CD163 CLEC7A ROGDI TNS2 ALDH6A1 GZMK LAMP3 CD86 PSME2 FKBP11 ARHGAP32 MOB1A CXCL9 ATP1B1 CCR1 MCCC2 SERPINA3 NAT1 IL2RG SLC7A5 TMC5 CORO1A CEBPB SREBF1 RARRES1 NME5 ESR1 HLA-A RNASE6 GATA3 CEP55 PLXNB1 RIPK2 COL1A1 AGRN STC2 CCR5 PLAC8 IRF8 MNDA DAPK1 CYP2B6 FGL2 GMFG KATNIP NCF2 LAPTM5 COL6A2 GCH1 HLA-DRA ISG15 TXNDC5 IRF1 TYMS CCL2 SRGN GLRX ADAMDEC1 CTSB LZTFL1 PRF1 MLPH CXCL10 CBFB ST6GAL1 SYT17 RANBP1 RUNX3 IFIT3 FOXA1 IFI27 C4B CMC2 ABAT GREB1 ME2 SLC39A6 WDR19 CTSC HLA-B MRTFB C1QA MAPT TRIP13 SOD2 CD38 SEMA4D IFI16 LOXL1 PLCG2 P4HTM PRDX4 UBE2C GBP1 EVI2B CCNB2 STK17A CCL8 LRIG1 KPNA2 HLA-DMB GLI3 CD8A LAP3 HLA-F CDC20 CXCL13 NCOR2 DNALI1 VCAM1 HLA-DRB1 HERC5 LBR CD3D PSMB10 TLE3 SLC19A2 BTN3A2 B2M HLA-DRB5 UGCG MS4A6A C1QB CILP CIRBP CTSS POU2AF1 CYRIB CD52 GIMAP6 PIP WARS1 SLC44A4 HOXC6 NMI BCL2 COL4A5 RGL2 KIF2C MZF1 S100A8 LAPTM4B MYO5C HCLS1 RSAD2 EVI2A FCGR1A IFI44 IGF2 MAD2L1 LGMN SAMHD1 HERC6 LY96 MMP9 C4A CD2 BTG2 NME3 LAMP5 CSF2RB CXCL11 FLNB SRRM2 RRM2 TPX2 MCM6 PSMB8 MX2 VAV3 CRIP1 IL2RB ITGB2 FCER1G PTPRC MELK OASL PLIN2 MS4A4A CA12 YBX1 RAC2 C2 SMCO4 TNFAIP3 NTN3 AURKA MX1 PBX1 CTSL LCP1 OAS2 IL10RA GIMAP4 ELN BHLHE40 IFIH1 TBC1D9 H2AZ1 CFAP69 THBS4 HLA-G UBE2L6 TYMP ERBB4 IDO1 NUMA1 IGL UBD TJP3 HLA-DMA STAT1 ECHDC2 SCUBE2 TRIM22 TRA EVL JPT1 SLAMF8 RHOB PARP12 RHBDF1 CKAP2 IGFBP4 OAS1 SELL LTBP3 CD53 ODC1 IFI44L ZBTB18 LPXN PFKP IL23A PTTG1 NME4 HLA-DQA1 CD48 BTN3A3 CACNA1D ISG20 SCAMP4 BCAM TAP1 BIRC3 SNX10 WIPF1 LRRC17 ACP5 APOBEC3G ZBTB20 NUDT21 CHST6 MZT2B HCK PLEK ERBB3 DACH1 LCK TBX3 IGF1R

Column: 1471-2164-14-102-S4.xlsx-Sheet1-Unnamed_17
Genes (554): BST2 MKNK2 COL6A2 IDO1 CSF2RB ECHDC2 GPX1 TAP1 RHBDF1 TMEM70 CD3D TRIO SPON2 LGMN RIGI STAT1 SASH3 TCF7L1 CHST6 BCAM DENND2B IFI27 PLPP3 SLA NUMA1 ZFP36 NCF2 EDNRA HLA-DRB5 SLC25A5 CD53 VTCN1 RSAD2 SPARCL1 ELOC SHC1 C2 CFAP69 INSR CKAP2 CTDSPL CCL4 IL23A CD8A IL32 SELL LBR CYBB CIAO2B PEX2 SLC7A7 MYBPC1 RUNX3 AQP1 ARHGAP15 WDR19 EVI2A CYC1 CTNND1 PSMA7 LAMB2 FGL2 CDC20 HERC6 SPRY1 SPOCK2 GBP2 WLS MGAT2 ATP6V0B NTRK2 CCNI HSPG2 NCKAP1L IFI6 PCDHGA1 SNX10 CALCOCO1 MNDA DERL1 RBX1 ADAM12 INTS3 TPX2 RTP4 PTPRCAP NCK1 VCAM1 HOXA5 GNA11 CX3CR1 HPRT1 ALAS1 SQLE ELN NPDC1 AGRN MSL1 LCP1 SERPINB9 PTTG1 PSMA2 IFI35 MUC1 ID4 HSPD1 OASL TXNIP CST7 CD14 HLA-B MICB TNS2 ZWINT OAS1 LAPTM4B RNASE6 COL6A1 RGS5 PILRB APOBEC3G RBM5 POLR2K HLA-DPA1 CASP1 GM2A UFD1 DNM1 LAMC2 PRRC2B PGK1 IGFBP4 BIRC3 IFIT5 ENTREP1 IFI44L PCDHGC3 PDLIM7 PTPRC GPM6B IL2RB NDUFA6 ISG15 MTHFD2 TRIM22 EVI2B DCHS1 PSMB9 WIPF1 PUM1 NEIL1 TNFAIP3 MRPL42 GSN UBE2L6 SPOCK1 TYMP HCCS CKS2 LTBP3 IRF7 MYO1F C8orf33 USP18 MRPL12 TPM2 CD2 NXF1 KRT14 TIMM17A ISG20 BGN FOS TNS1 MOB1A MTA1 IRF6 ADA2 CORO1A SRRM2 CCNB2 MRPL13 LAMC1 PCMT1 SGSM2 LAPTM5 XPOT IGF2 STC2 SOBP RBFOX2 SLC7A5 COL18A1 MS4A4A NBPF14 LAP3 ADAMDEC1 SLC15A3 PTGER4 IFIT1 UBD RAD51AP1 TMEM176B C1QB HES1 HLA-DQB1 SPTAN1 GLI3 COL5A1 COL1A1 MMP2 GINS1 HLA-DRA MMP9 ZCCHC24 RERE FCER1G CCL8 SELPLG NKTR LTB CILP YWHAZ ACADVL IGF1R A2M MYH10 ACP5 IRF8 ITGB2 ZBTB18 HLA-C GPSM3 TRA CNN1 CRIM1 MEIS2 SLIT2 IFI30 RUNX1 CTSS MX2 NR2F1 SORD IRF1 ACTN1 AURKA FMO5 KRT17 HLA-A PIP RMDN1 NOTCH3 HLA-DRB1 PSME1 EXOSC4 CRYAB PCNA NTN3 ACTA2 IL2RG SYNM CCN1 GTF2I CDH3 CCL5 DST PSME2 EMP3 APOL1 CYRIB SOX9 KATNIP RNF114 CLEC7A RAB25 VGLL4 ADAMTS5 TPM1 CLK2 RGL2 CLSTN1 CD48 RAB13 LY6E MZF1 TARP PSMB10 CDKN3 POU2AF1 SYNPO OAS3 ARPC3 BTN3A3 GLRX PRDX4 FCGR1A EGR1 PDLIM4 C1QA IGFLR1 RHOB TPCN1 PLSCR1 BTG2 ZNF423 HLA-DMB LAMP5 CTSC EVL FST C3AR1 IFIH1 CD163 TMC5 LCK PVRIG COL5A2 MCM6 SCAMP4 PXDN PSMA6 CCL19 PLAC8 PAICS DDX60 PRF1 CCR5 COL16A1 NME1 FKBP9 FCGR3B CXCL13 TXN MYL9 LY96 RUNX1T1 PIK3CD RACGAP1 SAMHD1 PRSS8 ME2 B2M HTATIP2 ZNF395 PLAAT4 CTSL FTL HTRA1 IFIT3 RAP2B CD27 NUSAP1 SEC61G MYO15B C4A LAMA5 SORBS3 MYO5C MTFR1 CCNB1 PODXL AZIN1 NCSTN IFI44 ORMDL2 ITGB4 POSTN KLRK1 PSMB3 TNFAIP8 DPM1 NBPF12 C4B TNFRSF1B MX1 GBP1 TRIM29 TSC2 TRAM1 APOL3 IRF9 HLA-DMA NMI QSOX1 PLSCR4 ALOX5AP EHD2 LST1 CBFB BTN3A2 RIPK2 GNG12 MLPH CKLF APOC1 SLCO2B1 ZFP36L2 CCL2 KANK2 MTDH KRT5 ZFHX4 HLA-DPB1 CDKN1C PTN KPNA2 PPL HERC5 GIMAP5 CTSH GZMK PSMA3 COL1A2 PARP12 CD86 ZBTB20 KIDINS220 PLEK ATP6V1C1 HCLS1 SLC39A4 LMNB1 HLA-DQA1 CXCL9 LMNA MAD2L1 ISOC1 UTP18 SLC52A2 ADSL COL3A1 GAS6 NISCH IER2 LYZ PSMA5 CYBA RAB5IF TP63 AHDC1 ARHGAP45 SNRPD1 IL10RA ARHGEF10 ARHGAP25 PSMB8 PSMD14 SFRP1 SRGN PCLAF IGL CPVL BTN3A1 TCF7L2 MYH11 TYROBP SDF2L1 TGFB1I1 NCOR2 ATP1B1 PTPRF METTL25B CD38 UBE2S SIGLEC15 TPD52 LAIR1 MYBL1 PDGFD RANBP1 ICAM3 CCR1 CD6 PSMD7 LYN OAS2 TYMS H2AZ1 CMC2 IL7R LRIG1 WWP1 PLXNB1 GIMAP4 CXCL11 APOL6 RASGRP1 TFAP2B STK17A CDC42BPB ACTG2 TAGLN CXCL10 MYOF LAMB3 IGF1 COL6A3 GMFG DNAJA1 DLC1 HLA-E FYB1 JUN LOXL1 LCP2 GCH1 N4BP1 MYLK TRIP13 PSMD12 HLA-G HLA-F S100A4 CTSW NCF4 BIRC5 MRPL15 LPXN CIRBP GIMAP6 UBE2C NBPF10 TMEM97 JPT1 CD84 LPP GZMA PTDSS1 BID CD52 SORBS2 ZYX IGFBP7 CD74 RAC2 HCK TACSTD2 SLAMF8 USP21 VAMP5 RRM2 NFIC AIF1 AEBP1 COL14A1 WARS1 LAMP3 SEMA4D ERBB4 CD37 ACOT13 MS4A6A PALLD

Column: 1471-2164-14-102-S4.xlsx-Sheet1-Unnamed_21
Genes (144): SYNE3 ITM2A TFPI VCAN TBCE THBS4 AQP1 APOD ADH1B LAMP5 DDR2 GSN IGFBP6 TMEM204 GLRX2 NR2F1 CCND2 CELF2 CAVIN1 ADAMTS5 DCHS1 ABAT MRC2 AKAP12 S100A14 SPARCL1 MEIS2 SOCS2 SERPINF1 DPT TGFB1I1 ANGPTL2 TSPAN6 ISLR IGF2 TRIM2 PTGIS PSMD4 C7 TPSB2 SPON2 CCL14 SLIT2 ZEB1 RUNX1T1 BAMBI FBLN1 GAS1 KRT5 DCN KRT17 JCHAIN CAV1 MFAP4 PCOLCE SRPX ADAR FZD7 DPYSL3 OLFML3 CILP RNF144A GULP1 MYLK IGF1 PDGFRA PLPP3 COL6A2 JAM2 SFRP4 MT1X TPSAB1 ANO1 TXNDC5 C1R MN1 RBM34 JAM3 WWTR1 GEM ABCA8 NTN3 LHFPL6 FLRT2 ZCCHC24 C3 OSR2 CKAP2 CAMK2N1 RASL11B LTBP2 ANXA1 PYCARD COL15A1 NES TCF4 PDGFRL TGFB3 TMCO1 KRT6B ZBTB20 KRT14 ELN OLFML1 PTN CYP1B1 HTRA1 SFRP1 MXRA8 SVEP1 MMP3 IGL CFH PDGFD SELENBP1 CPA3 CDKN1C LDB2 CRISPLD2 SPON1 PLTP TNXB SPARC LAMA2 COL14A1 FSTL1 IARS2 CFB CXCL12 NDN LEPR CCL19 ENPP2 MMP2 MFAP2 PLPP1 SOBP FH ROBO1 TAGLN DOCK5 BHLHE41 FBLN5 PLAGL1

Column: 1471-2164-14-102-S4.xlsx-Sheet1-Unnamed_25
Genes (56): CIRBP NHERF1 SIGLEC15 MYBPC1 C1QB DICER1 NBPF10 CXCL10 MRPS12 CSRP1 GCH1 ACOT13 H2AZ1 GINS2 CKS2 SOX9 DUSP4 ATP2B4 LPP ZBTB18 PIP NUSAP1 PRC1 CMC2 STARD13 RUNX1 UBE2C RACGAP1 UBE2S TMEM208 GMNN SORBS2 RAB5IF AURKA TPR CAPN2 MCUR1 CIAO2B TFAP2B MMD PCLAF RRM2 BIRC5 GINS1 JPT1 ATP1B1 MAD2L1 SORL1 LYZ TMC5 RAP2C MAOB APOE SEC61G KPNA2 NOP53

Column: 1471-2164-14-102-S4.xlsx-Sheet1-Unnamed_29
Genes (91): GNG12 NOVA1 CEP350 ASS1 VAT1 COL11A1 RETREG1 NME7 DICER1 TMC5 S100A14 CIAO2B TMPRSS3 SIGLEC15 ATP6AP1 TPR PSMD3 PSD3 KRT7 CAPN2 COX6A1 ARHGAP29 CDH1 PDCD4 HSPB8 SOX9 COX6C SLC1A1 KRT23 MUC1 MYBPC1 CPB1 LGALS3 EFNA1 EHF S100A7 MAGED2 CGA ST6GAL1 SH3GLB2 SULF1 EGR3 YBX3 TFAP2B UBE2M GINS2 BLVRB DEGS1 ADSS2 MAOB NKAIN1 CANT1 ZNF395 HEATR1 UBE2S EEF1A2 HNMT TPSB2 LTF OAT UBE2E3 KIAA0040 CTDSPL CST3 EIF1 ZBTB18 FMOD KRT15 NUCKS1 RO60 RAMP1 WDR26 FCGRT ATP1B1 PRRC2C CHD1L GALNT10 ZFP36L1 PIP NHERF1 TERF2IP LTBP1 CFB SPATA20 COX17 TMEM123 MDK PLD3 ATP6V0B TPSAB1 AMMECR1

Column: 1471-2164-14-102-S4.xlsx-Sheet1-Unnamed_33
Genes (86): SGK3 AKR1A1 G6PD MPHOSPH6 BCL2 CA12 ADCY9 CELSR1 BTG2 FADS2 P4HTM PDCD4 COX4I1 CMC2 MYO10 ANXA9 NDUFA6 DLG5 SIAH2 CFB MAOB DBNDD2 TFF1 TBC1D9 STC2 GATA3 SLC39A6 ERBB4 DNALI1 GALNT3 LZTFL1 JADE2 CYP2B6 MED13L TMSB10 ASB13 ARMCX2 IDH2 BTF3 ARMCX1 DHCR7 CDKN1B SCUBE2 IL6ST IDH1 KIAA0040 TTC39A GREB1 NAT1 UGCG CELSR2 NME7 NME5 ALDH3B2 SERPINA3 ZBTB18 SLC25A1 GJA1 FLNB S100A8 EVL NPY1R APOD TOMM20 ESR1 SOX11 NBR1 PITPNC1 MAPT EGR3 DNAJC12 DCPH1 LRIG1 PRUNE1 ABAT ADIRF IGF1R MYB ACSL1 ELOVL2 IL17RB S100A13 TRPS1 COMT SLPI TMPRSS3

Column: 1471-2164-14-102-S4.xlsx-Sheet1-Unnamed_37
Genes (86): FLNB G6PD SLPI IGF1R LZTFL1 MYB IL6ST MAPT CYP2B6 GOLPH3L ESR1 RBBP8 COMT CELSR2 FMOD ERBB2 QDPR DIXDC1 CCND1 RTN1 S100A8 TTC39A CELSR1 MAOB NUSAP1 SCUBE2 ERBB4 NPY1R RUNX1 TPBG PCM1 COX4I1 GGCT HMGB3 P4HTM TFF1 MRTFB SLC39A6 EVL GREB1 TRPS1 TMPRSS3 JADE2 ACSL1 TMSB10 CFB MPHOSPH6 SERPINA3 UBE2C BTF3 BCL2 TOMM20 GALNT3 UGCG NAT1 S100A13 CDKN1B GATA3 PDCD4 SIAH2 KIAA0040 NME5 ZBTB18 NDUFA6 NBR1 SGK3 CA12 ARMCX2 SLC25A1 ABAT DNAJC12 LANCL1 EGR3 RRM2 BTG2 TBC1D9 SOX11 CMC2 GJA1 ASB13 PITPNC1 IDH2 CCNB2 QPRT STC2 DCPH1

Column: 1471-2164-14-102-S4.xlsx-Sheet1-Unnamed_41
Genes (47): DCPH1 GRIA2 G6PD MPHOSPH6 RBBP8 COX6C SYBU SERPINA3 KRT7 ARL3 BMPR1B ARNT2 GATA3 S100A7 IL6ST SLC39A6 TMSB10 ESR1 RETREG1 MRPS30 AGTR1 CA12 KCNK1 CLCA2 PCSK6 S100A9 S100A8 NAT1 INAVA BCL2 DBNDD2 MYB CYP2B6 TFF3 TFF1 IGF1R TBC1D9 SDC1 TFAP2B QDPR IDH2 DNAJC12 SCUBE2 HPN NPY1R P4HTM SIAH2

Column: 1471-2164-14-102-S4.xlsx-Sheet1-Unnamed_45
Genes (169): LDHB MCUR1 CD151 LPP NHERF1 NKX3-1 BTG2 HPRT1 AHNAK CCNB1 COL1A2 GINS1 ZFP36L1 ENOPH1 RMDN1 ZC3H11A ISG15 NAT1 PSD3 TMC5 PALLD UTP18 DPM1 COX17 IER2 ELOC GLA MMD SRSF5 ATP1B1 DHRS2 SCGB1D2 CENPA HSPE1 SOX9 ATP6V1C1 SORL1 TOP2A ISOC1 PHB1 TCN1 CMC2 FOS SQLE BGN UBE2C OAS1 COL16A1 TACSTD2 LGALS3 FXYD5 MAD2L1 HSPG2 C4B MRPL13 ARHGEF2 NOL11 POLR2K CYP2B6 RRM2 PTTG1 LAMP5 IFI27 COL4A5 ASPN PRDX4 CKS2 PBK GINS2 BIRC5 TMEM208 ENY2 HSPD1 ACOT13 MRPS7 RAB5IF CYBRD1 TPR PSMA7 NME1 SCGB2A2 STARD13 PMEPA1 CIRBP GGH SMS TRIP13 RAN UAP1 MXRA5 TMEM70 COL1A1 CCT5 AZGP1 FST KPNA2 RBM5 MRPS28 UBE2S PRC1 TRAF5 EHF PTPRT NBPF1 CDKN3 PSMG1 SLC25A32 PILRB MLPH GRP GRIA2 ZCCHC24 WNT5A SNX10 IQGAP2 ELN CXCL9 SORBS2 ITGB4 RUNX1 GNG12 POP7 CTNND1 ZNF706 CCN1 C4A KLF4 ECHDC2 HSBP1 CIAO2B LOXL1 PCMT1 CKMT1B DUSP4 MYBL1 MRPL12 PLSCR1 NIBAN1 PSMD10 CREB3L1 ZBTB18 DRAM1 GCH1 MUC1 RAD51C NBPF10 SCUBE2 AURKA AMD1 LTF ISG20 PCLAF PIP EVL TMEM176B RACGAP1 KIF13B SMG8 NBPF12 SEC14L2 H2AZ1 AMZ2 LIMCH1 PFDN4 HSPB1 SNRPG CAPN2 RAP2C NBPF14

Column: 1471-2164-14-102-S4.xlsx-Sheet1-Unnamed_49
Genes (15): SCGB2A2 PSD3 EFNA1 NAT1 C4A MUC1 ZBTB18 TMC5 EFNA4 PIP NKX3-1 LTF CAPN2 WNT5A BEX1

Column: 1471-2164-14-102-S4.xlsx-Sheet1-Unnamed_53
Genes (50): ARMCX2 DNAJC12 C4B SERPINA3 ARNT2 CA12 CYP2B6 SLC7A5 RETREG1 PMAIP1 MAPT GFRA1 S100A8 SIAH2 KMO ABAT ESR1 PYCARD PCSK6 WFDC2 DBNDD2 NAT1 MPHOSPH6 TRPS1 STC2 EVL TFF1 IGF1R ZBTB18 TBC1D9 COMT KYNU C4A TFF3 HOXA7 MYB GATA3 BCL2 NPY1R SLC39A6 G6PD BTG2 SCUBE2 CHPT1 UGCG PSD3 IL6ST SLC30A1 CFB CELSR1

Column: 1471-2164-14-102-S4.xlsx-Sheet1-Unnamed_57
Genes (440): INTS3 SLAMF8 CXCL13 OAS1 C1QB CTSH FMO5 CCL19 PRDX4 PSMB8 TAP1 AMD1 TMEM176A FHIP2B AZIN1 ABCA3 CD86 ITGB4 MTHFD2 ALDH9A1 TCN1 PDE4A CD38 GNG12 TRIM22 ESRRG PIM2 IFI16 TAX1BP3 PTGDS HLA-G COL1A2 RHBDF1 CELF2 CTSC ADAMDEC1 C1QA BBOF1 FAM117A GRP IL10RA CCR5 ME1 LCP2 MDFIC PYCARD DPYD CD2 CCL5 PRF1 GIMAP5 MAP4K1 PIAS3 PVRIG PSD3 HLA-E ARHGEF10 IRF4 IFI27 RNASE6 SGK3 EVI2B DENND2B COL16A1 SERPINB9 RGL2 NTN3 EVL AZGP1 CLEC7A GBP2 CYBRD1 STEAP3 TACSTD2 ELOC IL2RG CD37 NKX3-1 MTERF3 FYB1 PTPRT PLCG2 DACH1 EFNA1 COPS5 TARP SYK LAP3 ACP6 CYBB LTB AR CD52 MS4A1 STARD13 WIPF1 SNX10 OAS2 SYNDIG1 SELENBP1 COL10A1 MYC SELPLG CD14 CD6 ENSA BTN3A2 IL32 GBP1 RSAD2 HLA-DRB1 UBE2L6 ARHGAP25 APOE RESF1 LAMC2 CYP2B6 IFIH1 NR3C1 LPXN PARP12 ZNF706 SLC25A32 PSMB10 MAFB PMEPA1 CXCL10 C2 TNFAIP8 WFDC2 RNF138 CORO1A ARHGEF6 HLA-B ISOC1 BST2 SELL SOD2 SLC7A7 PEG10 IFIT3 QSOX1 RARRES1 COL18A1 NEIL1 PXDN LY96 IL16 FGL2 IGL IL23A PRUNE1 RASSF7 PTDSS1 KPNA2 KLRK1 SRGN CD151 ITGB2 UGT2B28 UQCRQ DERL1 HLA-DRA C4B TMT1A PSIP1 COL5A1 GCH1 PCMT1 MLPH RAB13 ISG15 NCKAP1L GALNT2 EVI2A TFF3 TMEM176B NUCB2 DNAJA1 JCHAIN PSME2 EFNA4 UAP1 LYZ DUSP4 CXCR4 FXYD3 ITM2A RUNX3 RAB5IF HCLS1 SEC14L2 CD48 COPA DPM3 SEMA4D SAMHD1 IL2RB ARNT2 AK1 IRF1 PTPN2 UFC1 CYRIB NDRG1 COL11A1 COL1A1 HLA-DMB LY6E PIP HLA-DMA EPS8L2 NQO1 PTPRCAP FAM114A1 GALNT7 C4A HLA-A RFTN1 CLDND1 THBS2 PCM1 CMC2 ZBTB18 HSD17B11 CCL18 COL5A2 CCL2 TMC5 NMI TPM1 POLR2K KDELR3 LAMP5 CREB3L1 NDUFS2 UBD CAPN2 HLA-DPB1 ZNF587 FYN DPM1 CD3E SCUBE2 ADA2 PSMB9 MYO1F TMEM140 CXCL11 RUNX1 FST SQLE EFEMP1 NCSTN MYBL1 CD163 CD74 YBX1 ME2 ADA ALCAM BTN3A3 SGSM2 HLA-DPA1 IRF9 FCMR CTSW STAT1 IFI44 APOC1 LAPTM5 LTA4H PLSCR1 MICAL2 HERC6 STC2 CSF2RB KIF13B ENY2 PTTG1 SMS CCL8 PLK2 POU2AF1 ARHGAP15 SPOCK1 CYLD OAS3 MMP9 CSTA MAT2B IGF2 ST6GALNAC2 IL7R WNT5A INHBA LYN IDO1 CD8A TPD52 PALLD CCL4 CEACAM5 SDHC ECHDC2 TTC3 GPATCH2 YY1AP1 IRF8 STK17A ENPP2 PTGER4 WARS1 TNFAIP3 CX3CR1 B2M ALDH1A1 AHCY GPNMB GGH OAZ3 IMPA1 CRLF3 EBAG9 TFRC CHST6 MS4A6A ICAM3 PIK3CD CLEC2B CD3D RTP4 LAMP3 ACADVL BTN3A1 DRAM1 COL5A3 PIP4K2A LY75 LAMB2 CFHR1 PRNP TAF2 ASPN IFI44L MX2 ZNF395 SLA CIRBP CD27 SMCHD1 GZMA NAT1 LAPTM4B TMEM70 HLA-DRB5 HERC5 LOXL1 PLAT GIMAP6 SORBS2 TRAM1 MUC1 CCR1 NIBAN1 HLA-DQA1 PTPRC MYO5C NBPF14 TRA MS4A4A SSR2 GMFG CD53 LGMN IFIT1 PLAC8 CFAP69 ZC2HC1A CST7 NCK1 NBPF12 FCGR2B ARHGAP45 IVD APOL3 TXN IRF6 EFNA3 CPVL DDX60 TNFRSF1B MRC1 CTSS LTF PLXNC1 ATP1B1 HLA-DQB1 PMF1 SLC39A4 RAC2 BCAM CKAP2 ALDH6A1 SOX9 GZMK ENTPD3 PLEK ATP6V1C1 EPS8L1 NCOR2 MTDH TGFB1I1 SASH3 TMEM97 ISG20 COL3A1 CDV3 VCAM1 BIRC3 SPOCK2 MX1 LCK LCP1 COMP HLA-F APOBEC3G CXCL9 PLEKHO1 RAB25 GIMAP4 SLC44A4 CKS2 NPAS2 MRPL13 RIPK2 LDHB LIMCH1 BGN HLA-DOB

Column: 1471-2164-14-102-S4.xlsx-Sheet1-Unnamed_61
Genes (302): RNF44 CD38 PLAT BAG1 HBB CNN1 ARHGAP25 STEAP1 TAPBP C1QA NFU1 PDLIM2 HLA-B TNFAIP3 SMC4 NCOR2 PTTG1 CD48 ACTA2 GZMA MYBPC1 HCLS1 MX1 ARMCX1 PIK3CD UBE2C SQLE ANXA3 UBR5 FYB1 TPM1 PRC1 DDX39A LCP1 TPM2 KRT15 GIMAP4 KRT14 PTPRC ACAA1 IL7R IFIT3 TSPAN1 QDPR PIP OAS2 HLA-C CNN3 VCAM1 RAC2 CXCL9 ETHE1 PFDN5 ATP2A2 HLA-DRB1 SLC52A2 PDGFRL CD3D LHFPL6 LCK CHST6 ID1 HERC5 GLT8D1 AZIN1 ASPM ASXL2 HLA-F CELF2 POLR2L IFI44L CD2 SPOCK2 IRF1 RRM2 TAGLN CX3CR1 SEMA4D THYN1 CCL5 SLC7A5 YWHAZ TRA BAD TNFAIP2 CAVIN3 LYN DKK3 OAS3 TPX2 CDC20 SNX10 ARL3 HLA-DQB1 IRF8 IL32 IFT46 LAPTM5 RAD21 RSAD2 TMEM97 CCL4 DNMT1 CYRIB CYBRD1 ADA2 NTN3 FMOD LAPTM4B PTDSS1 DDX60 HLA-DRA CD74 CIRBP COX7C NUDT2 LYZ MTDH PTN SORBS2 SFRP1 STAT1 IL23A SERPINB9 CRYAB NME5 KLRK1 CLTC CXCL11 ACAT1 UBE2L6 NKX3-1 PSMD11 DTL HLA-DQA1 ECHDC2 TOP2A CREB3 CNPY2 DALRD3 CCL2 HLA-DMB NDRG1 MX2 ISG15 CST7 ASAP1 BTN3A3 PPIC IL2RG AARS1 LETMD1 CD8A IGFBP5 ITGB2 ADAR ID4 GBP2 WLS FOXM1 HLA-A CPSF1 TMEM204 TOMM7 PDZRN3 IFI44 TMEM59 IL2RB IGF2 PSMB9 EFNA1 CTSS BDH2 RAB38 TCN1 CPE LTB AZGP1 CSF2RB ATP5MG LAMP3 EVI2B GCH1 ESRP1 MYBL1 PLSCR4 LPXN HELZ LAP3 WARS1 CD27 TFF3 TAP1 FMO5 TUSC3 METRN MYLK COL14A1 MYG1 PON3 CENPF ADAMDEC1 SMC1A SHQ1 ZNF395 SLC7A7 HIGD1A RUNX3 LDB2 HOXA5 ARL4A B2M SCUBE2 EIF4A3 ZNF32 MCM2 BIRC5 CAMLG ANTKMT SLAMF8 SLC1A1 RIPK2 LAMP5 CCNE2 GSTP1 SGCE RPS27L PSME2 C2 LRRC17 ANG PARP12 PDLIM4 CORO1A GRINA PLPP1 GZMK PRF1 DCN MTERF3 IP6K2 KPNA2 FIS1 HLA-DRB5 UNC119B GLT8D2 IFIH1 CCL8 MED1 IL10RA AKR7A2 POU2AF1 UBD CTSC DIXDC1 HLA-G SCRIB OASL GBP1 SELL FAM114A1 GNG11 GFER PLEK R3HCC1 IFI30 DPM3 CD163 LCP2 CRLF3 NDRG2 CCR5 BBOF1 WIPF1 RNASE4 IDO1 PPP2CB NNMT HLA-DPA1 PDGFD GRP CDKN1C HLA-E SRGN TAF2 LGALS3BP COX7A1 HLA-DMA C1QB CXCL10 FGL2 UFC1 CDC25B C1orf115 CD53 UGT2B28 NAT1 ERP29 COPZ2 TRIM22 EFNA4 APOBEC3G
